Paper: PMC2820150
Gene lists read by software from the paper's tables and supplementary files (Rummagene). Names were converted to human gene symbols, whatever the organism studied; row order is not kept.

Column: nihms121963.nxml--TMPRSS2
Caption: correlate with tissue PSA/KLK3 (p=0.0005), PMEPA1 (p<0.0001), AR (p<0.0001), PCA3 (P=0.0187) and ERG (P=0.0158) (**Table 4**)  Spearman correlation between TMPRSS2 level and other gene levels in tumor glandERGARPSA/KLK3PCA3PMEPA1AMACRLTF
Genes (5): AMACR AR ERG LTF PMEPA1
